Paper: PMC9335106
Source: Rummagene, which extracts columns of genes from supplementary tables. Genes are given as human symbols even where the study used another organism, and not in the table's order.

Column: 2021_279631_KUNSTNER_TABS3_SUPPL.xlsx-Tabelle1-Gene
Genes (43): ANKRD11 ARID1A ARID2 B2M BCL2 BCL6 BTG2 CARD11 CCR6 CCR7 CD274 CD58 CD70 CD79A CD79B CDC50A CREBBP CSNK2B CXCL10 DAPK1 EZH2 FAS FOXO1 H1-4 ID3 IRF4 KMT2A KMT2D MEF2B MYC MYD88 NELL2 NOTCH2 PIM1 PRDM1 SOCS1 SOCS3 STAT6 TCF3 TLR9 TNFRSF21 TP53 YY1

Column: 2021_279631_KUNSTNER_TABS6_SUPPL.xlsx-Variants_Panel-Hugo_Symbol
Genes (33): ANKRD11 ARID1A ARID2 BCL2 BCL6 BORCS8-MEF2B BTG2 CARD11 CD70 CD79B CREBBP DAPK1 EZH2 FAS FOXO1 H1-4 ID3 IRF4 KMT2A KMT2D MYC NELL2 NOTCH2 PIM1 PRDM1 SOCS1 SOCS3 STAT6 TCF3 TLR9 TNFRSF21 TP53 YY1

Column: 2021_279631_KUNSTNER_TABS4_SUPPL.xlsx-Sheet1-Gene
Genes (22): AP3S1 ARID1A B2M BTG1 CCND3 CD79B CDKN2A CREBBP EZH2 GULP1 IRF8 KMT2D KRTAP13-1 LNP1 OR13H1 POU2AF1 RUFY2 SI TIMP4 TNFRSF14 TP53 UBE2A
